Gene lists read by software from the paper's tables and supplementary files (Rummagene). Names were converted to human gene symbols, whatever the organism studied; row order is not kept.

Genes (68): ABCB1, ACTB, ADCY1, ADRB2, AGT, AQP1, ARR3, BUB3, CAB39, CD274, CDK4, CDKN1C, CIB1, CLDN7, COMT, CTNNB1, CXCL12, CYP7A1, DMP1, FBLN5, FLT3LG, FOXE1, GDF15, GDNF, GFM1, GH1, GLIS3, HLA-DPB1, HLTF, ID4, IFFO2, IHH, IL2, LILRB1, MAPK1, MBL2, MMRN1, MOS, MYD88, NCAM1, NDUFA13, OXER1, PCP4, PIK3CA, PIK3CD, PIK3CG, POLG2, POMC, PPP1R13L, PROM1, PTGES2, RAC2, RARG, RGS5, RPS19, SELENOS, SLC25A4, SLC7A1, SLCO6A1, SPP1, STRN, STS, THRAP3, TRH, VDR, VIM, XKR4, XPO5
Column: Table_1.xls-Hyperthyroidism_genes-CD34
Caption: both AUC and AUPR. Seventy-eight novel genes were found to be related to hyperthyroidism (**Supplementary Table 1**)  Click here for additional data file

Paper: PMC8365469
